Paper: PMC11247316
Gene lists read by software from the paper's tables and supplementary files (Rummagene). Names were converted to human gene symbols, whatever the organism studied; row order is not kept.

Column: ccr-23-3806_supplementary_table_s6_suppts6.docx-0-Name
Genes (28): VDAC1 ECHS1 IDH3A ATP5F1B DLAT GART HSPE1 ATP5PD UQCRC2 HSPA4 SDHA CYCS NDUFAB1 PDHA1 CS SOD2 ATP5PB SDHB TUFM HSPA9 ACO2 VDAC2 ETFA ATP5F1C HSPD1 TPI1 PDHB SUCLG1

Column: ccr-23-3806_supplementary_table_s7_suppts7.docx-0-PG_GeneId
Genes (29): VDAC1 SRSF9 STING1 DLAT HCLS1 ACADSB PDHB SUCLG1 DLST SDHA HMGN5 CD44 ACO2 CYCS HINT2 RNF213 IDH3B TIMM9 ACSF2 SUCLG2 CS AHCY IDH3A PTPN6 RAC2 PDHA1 SDHB VDAC2 PC

Column: ccr-23-3806_supplementary_table_s9_suppts9.docx-0-Gene_Name
Genes (5): SUCLG2 IDH3B ACSF2 ACO2 SUCLG1
